Paper: PMC5618971
Gene lists read by software from the paper's tables and supplementary files (Rummagene). Names were converted to human gene symbols, whatever the organism studied; row order is not kept.

Column: dn-03-03-0180.nxml--Gene
Caption: **Table 1**  Spinocerebellar ataxias: summary of genetic defectsATAXIN1ATAXIN2ATAXIN3SCA4SPTBN2CACNA1AATXN7KLHLIAS-ATXN10SCA11PPP2R2BKCNC3-PRKCGITPR1TBPFGF14ATN1KCNA1CACNA-1ACACNB4SLCIA3
Genes (14): ATXN7, TTBK2, PLEKHG4, CACNB4, KCNA1, PPP2R2B, FGF14, SPTBN2, PRKCG, TBP, ATN1, ITPR1, ATXN10, CACNA1A
